Paper: PMC8369942
Source: Rummagene, which extracts columns of genes from supplementary tables. Genes are given as human symbols even where the study used another organism, and not in the table's order.

Column: HEP4-5-1437-s008.xlsx-data-Unnamed_2
Caption: patients after the Fontan procedure were compared with those from 3 HVs (Supporting Table **S4**)  Table S4  Click here for additional data file
Genes (367): A2M, ABCA5, ABCB11, ACSS2, ACTA2, ACTB, ACTBL2, ACTN1, ACTN4, ACTR3, ADH1B, ADIPOQ, AGT, AHSG, AHSP, ALB, ALDH16A1, ALDOA, ALOX12B, ALPL, AMBP, ANPEP, ANXA1, ANXA11, ANXA2, ANXA3, ANXA4, ANXA7, APCS, APOA1, APOA2, APOA4, APOB, APOC2, APOC3, APOD, APOE, APOH, APOL1, ARG1, ARPC1B, ARRDC1, ATP1A1, ATP2A3, ATP2B1, ATP5F1A, ATP5F1B, ATP6V0D1, AZGP1, AZU1, BAIAP2, BASP1, BCHE, BDNF, BLMH, C16orf54, C1QA, C1QB, C1QC, C1R, C1S, C3, C4A, C4B, C4BPA, C4BPB, C5, C6, C7, C8A, C8B, C8G, C9, CALML5, CAMP, CAP1, CASP14, CAT, CD36, CD37, CD44, CD48, CD5L, CD63, CD81, CD82, CEACAM5, CFB, CFH, CFHR1, CFI, CFL1, CFP, CLDN5, CLEC3B, CLRN3, CLU, COLEC10, COLEC11, COMP, CORO1A, CP, CSTA, CTNNB1, CTSA, CTSD, CTSG, CYFIP1, DCD, DCTN1, DERA, DIAPH1, DPP4, DSC1, DSG1, DSP, ECM1, EHD1, EHD4, EMILIN1, ENO1, EPB42, EPS8, EPX, EXTL2, EZR, F10, F11, F2, F5, F9, FABP5, FBN1, FCGBP, FCN2, FCN3, FERMT3, FGA, FGB, FGG, FGR, FLG2, FLNA, FLNB, FLOT1, FLOT2, FMNL1, FN1, FTL, GAPDH, GC, GDF7, GGCT, GGH, GLIPR2, GNA12, GNAI2, GNB1, GNB2, GP1BB, GP9, GPRC5C, GPX3, GSN, H1-4, H4C1, HBA1, HBB, HBD, HBG1, HGFAC, HLA-A, HLA-B, HP, HPR, HPSE, HPX, HRG, HRNR, HSPA5, HSPA6, HSPA8, HSPB1, IDH1, IDH2, IGLL1, ITGA2B, ITGA6, ITGAM, ITGB1, ITGB2, ITGB3, ITIH1, ITIH2, ITIH4, JCHAIN, JUP, KATNAL2, KCTD12, KLKB1, KNG1, KPLCE, KPRP, KRT1, KRT10, KRT14, KRT16, KRT17, KRT2, KRT23, KRT25, KRT27, KRT33B, KRT5, KRT6A, KRT6B, KRT74, KRT76, KRT77, KRT78, KRT8, KRT80, KRT85, KRT86, KRT9, LBP, LGALS3BP, LGALS7, LIMS1, LMAN2, LNPEP, LOC102724594, LPA, LRP1, LTB4R, LTBP1, LTF, LYN, LYZ, MARCKS, MASP1, MASP2, MBL2, MFGE8, MME, MMP9, MMRN1, MPO, MVP, MYCT1, MYH9, MYL12B, MYL6, NT5E, OLFM4, ORM2, PARP4, PARVB, PDCD6IP, PECAM1, PF4, PFN1, PGK1, PGLYRP2, PIGR, PKM, PKP1, PLEK, PLG, PPBP, PPIB, PRDX1, PROS1, PRSS1, PRSS3, PSMA1, PSMA2, PSMA3, PSMA5, PSMA6, PSMB1, PSMB5, PSMB9, PTPRC, PTX3, PZP, QSOX1, RAB14, RAB15, RAB27A, RAB33B, RAB35, RAB5C, RAB6A, RAB8A, RAC1, RAC2, RAP1A, RETN, RHOA, S100A7, S100A8, S100A9, S100P, SBSN, SDCBP, SELENOP, SERPINA1, SERPINA3, SERPINA5, SERPINB1, SERPINB3, SERPINB4, SERPINC1, SERPIND1, SERPINF2, SERPING1, SLC1A5, SLC29A1, SLC2A1, SLC3A2, SLC44A2, SLC4A1, SNCA, SNX18, SPTA1, SPTB, SPTBN1, SRC, SRI, SSC5D, ST13, STEAP3, STOM, TAGLN2, TF, TFRC, TGFB1, TGM3, THBS1, THBS4, TLN1, TMBIM1, TMED10, TPI1, TRIR, TSPAN2, TSPAN9, TTR, TTYH3, TUBB, TUBB1, TXN, VCL, VCP, VNN2, VTN, VWF, WASF2, WBP2, WDR1, WDR77, XPNPEP2, XRCC5, YWHAE, YWHAQ, YWHAZ
